Paper: PMC11330135
Source: Rummagene, which extracts columns of genes from supplementary tables. Genes are given as human symbols even where the study used another organism, and not in the table's order.

Column: 12935_2024_Article_3477.nxml-Table_1-id
Genes (47): JUN MAX TERF2 SP1 ESR1 MAPK3 TERT TGFB1 MAPK1 XRCC6 CCND1 AKT1 IFNAR2 NFKB1 SMAD3 FOS ATM EGF CDKN1B SAP18 NR2F2 XRCC5 TERF1 RBBP7 IRF1 MXD1 DKC1 HDAC2 MYC EGFR RPS6KB1 RAD9A NUCLEOLIN WRN YWHAE IL2 RBBP4 ACD RAD50 WT1 BLM UBE3A SAP30 NBN HDAC1 ABL1 E2F1

Column: 12935_2024_3477_MOESM2_ESM.xlsx-Supplementary_Table_S1-Supplementary_Table_S1_Telomerase-associated_prognostic_differential_gene_DEGPs
Genes (41): TGFB2 SMAD7 PEX10 IL6 PDGFC MEIS2 KLF10 IFI16 MYLK IGFBP6 FRY BANK1 SLC8A1 AOX1 ZWINT TRIB1 ROBO1 VEGFA HBEGF TACC1 SELL PYCR1 PLS3 ST6GAL1 SLC15A2 ITPR2 ITGAM CNTN1 KCNN2 FCGR2A COL4A2 SELE HRAS RAB31 TNC SPAG5 SPARCL1 ATP1B1 SCUBE2 BIRC3 FOSL2

Column: 12935_2024_3477_MOESM2_ESM.xlsx-Supplementary_Table_S2-Supplementary_Table_S2_Telomerase-associated_genes_TEASEs
Genes (67): ATM XRCC5 IFNG RAD50 CCND1 CDKN1B HNRNPC UBE3A RAD1 SMAD3 ACD FOS NR2F2 IFNAR2 SAP18 TERF1 YWHAE E2F1 HDAC2 NFKB1 ZNFX1 XRCC6 RBBP7 TERT ESR1 SAP30 EGF HDAC1 PARP2 TNKS MAX PINX1 PTGES3 SIN3A JUN NBN MXD1 NUCLEOLIN RPS6KB1 SMG6 ABL1 BLM TINF2 AKT1 RBBP4 IRF1 MTOR TGFB1 TERF2IP HUS1 IL2 SIN3B HSP90AA1 SP3 MAPK3 POT1 SMG5 EGFR DKC1 SP1 MYC TERF2 RAD9A WRN MRE11 MAPK1 WT1

Column: 12935_2024_3477_MOESM2_ESM.xlsx-Supplementary_Table_S4-Unnamed_1
Genes (23): IL17A ASB2 CD70 CCR2 AIM2 CCL3L1 ABAT AIF1 AKT3 ABCD1 CBX6 CYP27A1 GIPR CD22 ASGR2 BTN2A2 ADAM28 B3GAT1 ADRM1 CREB5 ADAMTS3 ACP5 ACADM

Column: 12935_2024_3477_MOESM2_ESM.xlsx-Supplementary_Table_S4-Unnamed_2
Genes (22): CD101 AXL CPA3 AHSA1 DAB2 CD14 CD72 AQP9 C1QC AHCYL1 SMCO4 IL17RA TBX21 CD180 CFP CDK5R1 CDA CSRP2 DDX55 BIRC3 CYBB CCL1

Column: 12935_2024_3477_MOESM2_ESM.xlsx-Supplementary_Table_S4-Unnamed_3
Genes (23): C1GALT1C1 CD109 CD79B CCL14 DAPK1 CLEC5A C5orf15 C2CD4A ASGR1 NIBAN3 DYRK2 DDX17 CHST15 ALDH1A2 BTN3A2 PDCD1 CAPG CMA1 IRAG2 BST2 BRIP1 ADAM8 CD2

Column: 12935_2024_3477_MOESM2_ESM.xlsx-Supplementary_Table_S4-Unnamed_4
Genes (23): S100A12 HIGD1A AHCYL2 CDHR1 RPL37A C2CD4B BLK FOSB FCRL1 CD86 CTSG BCL6 CCL20 CNPY3 CDH2 CCL3L3 DLC1 CCT6B FOXP3 CCL23 C1orf54 ALDH3A2 CD1D

Column: 12935_2024_3477_MOESM2_ESM.xlsx-Supplementary_Table_S4-Unnamed_5
Genes (23): CRTAM CD207 CD37 FCRL3 CD19 ALDH9A1 NOTCH3 RRP12 APOBEC3A CARD8 ITGA4 DNAJC12 CA2 DCAF12 UPK3A CCL26 CD200 ALCAM CCL4 ARHGAP15 IDH3A CNPY4 CXCR4

Column: 12935_2024_3477_MOESM2_ESM.xlsx-Supplementary_Table_S4-Unnamed_6
Genes (23): CCL5 GPR183 ALOX15 IL3RA CPM AKR7A3 ACTG1 CCL18 DUSP6 DYNLL1 FCRL5 CSF2RA CD302 FCGR2A DRC2 CD83 CD3D MS4A1 CREB1 CASP5 L1CAM B3GALNT1 CD300LB

Column: 12935_2024_3477_MOESM2_ESM.xlsx-Supplementary_Table_S4-Unnamed_7
Genes (23): AMT BBS12 FCGR2B CCNB1 ANXA5 CRTC2 FCN1 ATP5F1B NR4A3 CD84 GPRC5C CD209 CEACAM3 CNR1 CD3E MAGED1 LIPA CTSZ MMP25 GPR137B TNFRSF17 GNAI1 FCRLA

Column: 12935_2024_3477_MOESM2_ESM.xlsx-Supplementary_Table_S4-Unnamed_8
Genes (21): ST3GAL6 GRIN1 FGF2 FTL CD3G ATP6V1B2 LAMP3 CRTC3 CD33 HAL IL17C CCR7 NUCB2 FCGR3A CNR2 ARL1 LRP1 BST1 CXCL1 ATP5MG HDAC9

Column: 12935_2024_3477_MOESM2_ESM.xlsx-Supplementary_Table_S4-Unnamed_9
Genes (23): CD69 EIF1 GPR18 CFL1 CYTH1 DUSP2 ATIC GNG7 HLA-DQA1 ATP6V1A DEPDC5 INKA2 OFD1 IL17F FERMT3 CSF2 HSPA6 HDGFL2 LRRC42 CD151 NRP2 HLA-E CD36

Column: 12935_2024_3477_MOESM2_ESM.xlsx-Supplementary_Table_S4-Unnamed_10
Genes (23): FFAR2 KLRC1 EIF4A1 PORCN ITGA9 CD8A CD47 CEBPA DAZAP2 MARCO BCL2L1 PDE6C OGT CDK5 ATP5F1A HVCN1 IL17RC KRT86 OSBPL1A ESCO2 DAXX GPSM3 MICAL3

Column: 12935_2024_3477_MOESM2_ESM.xlsx-Supplementary_Table_S4-Unnamed_11
Genes (23): PDIA4 CD48 PDE4B IL10RB MAK RUBCN CAPZA1 RNASE3 ETS1 CTBS IL17RE FUT4 MMP12 CETN3 PKD2L2 SPIB DGKH FPR1 MLST8 ADA2 PSMC4 IL18BP C1QB

Column: 12935_2024_3477_MOESM2_ESM.xlsx-Supplementary_Table_S4-Unnamed_12
Genes (22): UPP1 CSE1L KLRF1 FPR2 SNURF NCF1 S100A4 CLEC10A CXCR1 ICAM2 EXO1 LILRA5 CD52 GPR65 IL4R HLA-DOB DLL4 ELMOD3 PHLDA1 SERTAD2 IL23A MNDA

Column: 12935_2024_3477_MOESM2_ESM.xlsx-Supplementary_Table_S4-Unnamed_13
Genes (21): SPCS3 HIVEP2 LGALS1 SIRPA SIGLEC8 GEMIN6 CLEC4A EXOC6 ENTPD5 ILDR1 CD53 DPYD STEAP4 IL21R PLA2G4A FRAT2 RDX MRC1 IL32 IL5RA ITGAL

Column: 12935_2024_3477_MOESM2_ESM.xlsx-Supplementary_Table_S4-Unnamed_14
Genes (23): PNOC MGAM RAB27B CD59 METTL21A RRAGD P2RY14 MARCKSL1 TMED2 ERBB3 MAPK7 GNLY ITGAM LONRF3 GPR27 CSF1R LAMP2 SLC6A4 IARS1 P2RY10 KIR2DS1 MS4A6A CCNA1

Column: 12935_2024_3477_MOESM2_ESM.xlsx-Supplementary_Table_S4-Unnamed_15
Genes (23): SP100 DACH1 F11R SH2D6 KIR2DS2 PTGS2 ENG TACSTD2 LILRB5 RBMS3 PELO CEACAM8 FCRL2 CD6 C5AR2 GPT2 MBP PARVG CTSS BTNL8 TOGARAM2 ITK KLHL7

Column: 12935_2024_3477_MOESM2_ESM.xlsx-Supplementary_Table_S4-Unnamed_16
Genes (22): FCAR PLEK KIR2DS5 BACH2 TXNIP TNIP2 GZMA INPP5F MMP15 KIF11 RNF125 CXCR2 RNASE2 SYNM KRT80 KLRG1 DAPK2 EGR3 NOS2 CD68 PSAP CLIC2

Column: 12935_2024_3477_MOESM2_ESM.xlsx-Supplementary_Table_S4-Unnamed_17
Genes (22): PTGER2 CR2 LAMC1 DPP4 COX7A2L RAB38 PRSS23 TMPRSS3 SRA1 CD7 PNPLA6 PILRA MS4A2 GZMH STAP1 KNTC1 TNFRSF10C HSPA4 IGF1 CYRIA ABCA1 ADGRE3

Column: 12935_2024_3477_MOESM2_ESM.xlsx-Supplementary_Table_S4-Unnamed_18
Genes (19): PTGIR HSPB6 TMBIM6 ITGA2B CREB3L4 BASP1 FASLG PLAU CD96 ABCB1 PTGES2 NUF2 GZMK TCL1A TNFRSF6B GATA3 LCORL LRRC32 TAGAP

Column: 12935_2024_3477_MOESM2_ESM.xlsx-Supplementary_Table_S4-Unnamed_19
Genes (19): IGSF6 MC5R LMNB1 AKNA IL2RB CSF1 PRC1 ADAMTS12 CFHR3 CSF3R BIRC5 TREM1 PQBP1 GABARAP S100A8 ISM2 ST8SIA4 ZCCHC2 FCGR1A

Column: 12935_2024_3477_MOESM2_ESM.xlsx-Supplementary_Table_S4-Unnamed_20
Genes (17): FN1 GPX1 STAB1 SLC18A2 ANK1 HK3 MICA TREML1 S100A9 PSAT1 CHRM3 CSNK2A2 LCK ITIH2 ARHGAP25 TEX264 CDC25C

Column: 12935_2024_3477_MOESM2_ESM.xlsx-Supplementary_Table_S4-Unnamed_21
Genes (16): MPL KRT23 CSTA CLEC7A IKZF1 MPZL1 RGS1 VNN1 RHOA NCAM1 KDM4C CDC7 CCL21 FSTL1 AMPD2 ANKRD22

Column: 12935_2024_3477_MOESM2_ESM.xlsx-Supplementary_Table_S4-Unnamed_22
Genes (15): FABP1 CENPF B3GALT2 CD27 FES CLTB NKG7 RTKN2 KIR2DS4 COL23A1 CSTB NCR2 SLC25A37 FUCA1 PROK2

Column: 12935_2024_3477_MOESM2_ESM.xlsx-Supplementary_Table_S4-Unnamed_23
Genes (15): CD38 CAMTA1 RALB PIK3IP1 TNFSF14 GBP3 CTPS1 NRP1 NPL KIRREL3 C1orf162 SAMSN1 FABP5 COL4A4 CXCR6

Column: 12935_2024_3477_MOESM2_ESM.xlsx-Supplementary_Table_S4-Unnamed_24
Genes (14): FADD DHFR PDCD1LG2 GLS2 CCR9 COL5A3 RETNLB CTSD SELL SDCBP TREML4 CLEC17A FZD2 PTRH2

Column: 12935_2024_3477_MOESM2_ESM.xlsx-Supplementary_Table_S4-Unnamed_25
Genes (14): CLEC9A NFATC2IP GRB2 VNN2 TRAT1 CD40 EVI5 DAB1 FST PDCD6 GASK1B TIMM13 RNF141 MFAP3L

Column: 12935_2024_3477_MOESM2_ESM.xlsx-Supplementary_Table_S4-Unnamed_26
Genes (12): XPO6 SEC14L1 HNMT GATA2 GSTA4 PRDX1 MINPP1 DLEU7 LST1 PTGDR2 MICB ZAP70

Column: 12935_2024_3477_MOESM2_ESM.xlsx-Supplementary_Table_S4-Unnamed_27
Genes (11): KIR2DL1 CLEC4C BCL2 RPS24 MSRB1 SLC15A3 RAE1 HELLS DOC2B GMPR IFT80

Column: 12935_2024_3477_MOESM2_ESM.xlsx-Supplementary_Table_S4-Unnamed_28
Genes (10): TNFAIP2 EMP1 CD4 HDC RAET1E EMP3 CDC5L IL26 RPS7 KIR2DL3

Column: 12935_2024_3477_MOESM2_ESM.xlsx-Supplementary_Table_S4-Unnamed_29
Genes (10): F12 LAIR2 RPS9 SIGLEC7 NME8 HEY1 UBD FGF18 KIR3DL1 CD300LF

Column: 12935_2024_3477_MOESM2_ESM.xlsx-Supplementary_Table_S4-Unnamed_30
Genes (9): HOXA1 FURIN FUT5 ACTR3 FRMD4A DBNL ABTB1 SIGLEC9 KIR3DL2

Column: 12935_2024_3477_MOESM2_ESM.xlsx-Supplementary_Table_S4-Unnamed_31
Genes (9): CCL13 NCR1 RAB1A FZR1 TYRO3 GAB3 KLHL21 CRYBB1 HS2ST1

Column: 12935_2024_3477_MOESM2_ESM.xlsx-Supplementary_Table_S4-Unnamed_32
Genes (7): SLA HRH1 PHRF1 FOSL1 HS3ST1 GATM CHST12

Column: 12935_2024_3477_MOESM2_ESM.xlsx-Supplementary_Table_S4-Unnamed_33
Genes (7): HLA-DQA2 IGFBP5 BCL11B WNT5B GFPT2 CLIC3 TSLP

Column: 12935_2024_3477_MOESM2_ESM.xlsx-Supplementary_Table_S4-Unnamed_34
Genes (6): KANK2 IVNS1ABP GPR25 SIGLEC5 SLC7A7 CDH3

Column: 12935_2024_3477_MOESM2_ESM.xlsx-Supplementary_Table_S4-Unnamed_35
Genes (6): SPP1 KIR2DL2 SLAMF9 LDB3 MYL6B GREM2

Column: 12935_2024_3477_MOESM2_ESM.xlsx-Supplementary_Table_S5-Unnamed_1
Genes (28): CD4 BTLA CCL16 GPR146 HLA-E CD83 CLEC4C IL12RB2 CMA1 B2M IDO1 DDX4 KLRC1 CD1A VSIR EVI2B CCL17 CCL5 PMCH CD40 IFNG CXCL10 PDCD1 PRF1 BACH2 CD8A CD2 ITM2C

Column: 12935_2024_3477_MOESM2_ESM.xlsx-Supplementary_Table_S5-Unnamed_2
Genes (26): LAMP3 PLAT CD1E VSIR BANK1 GZMA MS4A2 CD38 CXCL13 CD274 LAG3 CCL22 TBX21 TMPRSS6 KLRF1 CD226 CD68 TPO CXCR3 CD19 SELP LAIR2 CD58 HLA-A HSD17B11 IFIT1

Column: 12935_2024_3477_MOESM2_ESM.xlsx-Supplementary_Table_S5-Unnamed_3
Genes (23): CTLA4 CD209 CD160 TAP1 CCL1 THEMIS2 SMAD2 HLA-C LGALS9 CLEC5A AHR IFIT2 CD8B KDM6B CCND1 BLK CD27 CTSC CD70 TPSAB1 GZMB TGFBR2 CXCR5

Column: 12935_2024_3477_MOESM2_ESM.xlsx-Supplementary_Table_S5-Unnamed_4
Genes (18): CD28 TNFRSF9 CD244 CXCL10 IL3RA CYBB CXCR6 PDCD1LG2 CCL13 LAPTM4B CXCL2 LGMN GLYR1 STAT4 ICOSLG MEGF9 IFIT3 BTLA

Column: 12935_2024_3477_MOESM2_ESM.xlsx-Supplementary_Table_S5-Unnamed_5
Genes (16): TFRC SLAMF1 CD274 FUCA1 CXCL13 CD38 ICOS CD79A HLA-DQB1 CD40LG GATA3 IRF7 NECTIN3 CCL14 MNDA PLAUR

Column: 12935_2024_3477_MOESM2_ESM.xlsx-Supplementary_Table_S5-Unnamed_6
Genes (17): ICOS GPNMB NLRP12 IL26 HLA-DQB2 RNF145 CXCL9 ISG20 TGFBR3 IRF8 CTLA4 CD80 IL12RB2 F5 TNFSF14 CD79B AIM2

Column: 12935_2024_3477_MOESM2_ESM.xlsx-Supplementary_Table_S5-Unnamed_7
Genes (16): HS3ST2 PADI4 LTA SLAMF1 TNFSF15 MMP7 PDCD1LG2 FCRL1 GNLY MX1 LILRA4 HLA-DQA2 IL11RA TIGIT HAVCR2 NETO2

Column: 12935_2024_3477_MOESM2_ESM.xlsx-Supplementary_Table_S5-Unnamed_8
Genes (16): TNFRSF18 LGMN KLRD1 GZMB TIGIT PHEX CSF2 MX2 HLA-DQA1 TNFSF18 ADAT2 CCL11 SELL LAG3 ICAM1 FCRL3

Column: 12935_2024_3477_MOESM2_ESM.xlsx-Supplementary_Table_S5-Unnamed_9
Genes (15): TRANK1 PLD4 HLA-A IFNG CD70 IRF4 IL4I1 TNFRSF25 HVCN1 TNFSF4 RSAD2 LAIR1 MX2 CHST2 MMP9

Column: 12935_2024_3477_MOESM2_ESM.xlsx-Supplementary_Table_S5-Unnamed_10
Genes (14): IL33 TNFSF8 TNFSF10 TM4SF19 CXCL9 TNFRSF4 TIGIT RALGPS2 PTCRA PRKCQ TNFSF9 HLA-DMA IL12A CTLA4

Column: 12935_2024_3477_MOESM2_ESM.xlsx-Supplementary_Table_S5-Unnamed_11
Genes (9): TNFSF9 ANXA1 TNFRSF8 IL12B ICOSLG NFE2L3 CXCL12 HLA-DOB FCRL5

Column: 12935_2024_3477_MOESM2_ESM.xlsx-Supplementary_Table_S5-Unnamed_12
Genes (8): CXCL10 TLR2 HLA-DRB1 LIMA1 IRF1 TNFRSF9 KIR3DL1 SIRPG

Column: 12935_2024_3477_MOESM2_ESM.xlsx-Supplementary_Table_S5-Unnamed_13
Genes (8): PRF1 HFE BMPER LPXN TNFSF14 PLA2G2D CD86 IL1R2

Column: 12935_2024_3477_MOESM2_ESM.xlsx-Supplementary_Table_S5-Unnamed_14
Genes (7): ICOS PDCD1 BMP8A STAT1 IL2RG HLA-B ITGA2

Column: 12935_2024_3477_MOESM2_ESM.xlsx-Supplementary_Table_S5-Unnamed_15
Genes (7): LAIR1 HSDL2 TBX21 CCL5 MX1 HLA-DRB5 CXCL11

Column: 12935_2024_3477_MOESM2_ESM.xlsx-Supplementary_Table_S5-Unnamed_16
Genes (6): HMOX1 TNFRSF8 IL21R LCK HTATIP2 HLA-DOA

Column: 12935_2024_3477_MOESM2_ESM.xlsx-Supplementary_Table_S5-Unnamed_17
Genes (6): FKBP1A HLA-DPB1 TRAF3IP3 CD276 TNFSF15 IL17B

Column: 12935_2024_3477_MOESM2_ESM.xlsx-Supplementary_Table_S5-Unnamed_18
Genes (6): TNFRSF14 TIRAP TIGIT CD86 HLA-DRA TNFRSF9

Column: 12935_2024_3477_MOESM2_ESM.xlsx-Supplementary_Table_S5-Unnamed_19
Genes (5): CCR8 IDO2 IL33 MAL ILF2

Column: 12935_2024_3477_MOESM2_ESM.xlsx-Supplementary_Table_S5-Unnamed_20
Genes (5): CX3CR1 LILRB1 LTA CD276 PTGES

Column: 12935_2024_3477_MOESM2_ESM.xlsx-Supplementary_Table_S5-Unnamed_21
Genes (6): SLC35F2 CD40 TNFRSF12A CCR8 HLA-F DOK2

Column: 12935_2024_3477_MOESM2_ESM.xlsx-Supplementary_Table_S5-Unnamed_22
Genes (6): TNFSF12 HLA-G CD6 IL21R SCARB1 TNFRSF4

Column: 12935_2024_3477_MOESM2_ESM.xlsx-Supplementary_Table_S5-Unnamed_23
Genes (6): PAG1 CSF3 HLA-DMB TNFSF14 CD14 AHCYL1

Column: 12935_2024_3477_MOESM2_ESM.xlsx-Supplementary_Table_S5-Unnamed_24
Genes (6): BLNK TNFSF4 HHLA2 LAX1 HLA-DPA1 SOCS2

Column: 12935_2024_3477_MOESM2_ESM.xlsx-Supplementary_Table_S5-Unnamed_25
Genes (5): CD244 PLEK BMP3 ETV7 IFIT3

Column: 12935_2024_3477_MOESM2_ESM.xlsx-Supplementary_Table_S5-Unnamed_26
Genes (5): BCL2L1 CD274 PIK3CD CX3CL1 RETNLB

Column: 12935_2024_3477_MOESM2_ESM.xlsx-Supplementary_Table_S5-Unnamed_27
Genes (5): RRAGB SLAMF1 IFIT2 BMP5 HAVCR2

Column: 12935_2024_3477_MOESM2_ESM.xlsx-Supplementary_Table_S5-Unnamed_28
Genes (5): XCL1 CXCR2 ISG15 ACSL4 CD27

Column: 12935_2024_3477_MOESM2_ESM.xlsx-Supplementary_Table_S5-Unnamed_29
Genes (5): OAS2 TNFRSF10D CHRNA6 GPR171 BTLA

Column: 12935_2024_3477_MOESM2_ESM.xlsx-Supplementary_Table_S5-Unnamed_30
Genes (5): BATF LGALS9 BMP2 XCL2 REL

Column: 12935_2024_3477_MOESM2_ESM.xlsx-Supplementary_Table_S5-Unnamed_31
Genes (5): CXCL14 LAX1 TMIGD2 OAS3 TBX21

Column: 12935_2024_3477_MOESM2_ESM.xlsx-Supplementary_Table_S5-Unnamed_32
Genes (5): CCL28 CD44 CD28 ADPRH CD2

Column: 12935_2024_3477_MOESM2_ESM.xlsx-Supplementary_Table_S5-Unnamed_33
Genes (5): PPARG CXCL3 TNFRSF4 CD53 CD48

Column: 12935_2024_3477_MOESM2_ESM.xlsx-Supplementary_Table_S5-Unnamed_34
Genes (5): KLHL6 BST2 TNFRSF25 BMP6 ANKRD10

Column: 12935_2024_3477_MOESM2_ESM.xlsx-Supplementary_Table_S5-Unnamed_35
Genes (5): OAS1 CD274 CD40LG CCL21 SLAMF6

Column: 12935_2024_3477_MOESM2_ESM.xlsx-Supplementary_Table_S5-Unnamed_36
Genes (5): CXCL9 CASP1 NOX1 CD40 ADORA2A

Column: 12935_2024_3477_MOESM2_ESM.xlsx-Supplementary_Table_S5-Unnamed_37
Genes (5): LY75 PLA2G2A VTCN1 SIT1 CCL23

Column: 12935_2024_3477_MOESM2_ESM.xlsx-Supplementary_Table_S5-Unnamed_38
Genes (5): IFIT1 CD160 TNFRSF4 IL6 NPTN

Column: 12935_2024_3477_MOESM2_ESM.xlsx-Supplementary_Table_S5-Unnamed_39
Genes (5): CD79A SSTR3 IFITM3 TNFRSF18 CD44

Column: 12935_2024_3477_MOESM2_ESM.xlsx-Supplementary_Table_S5-Unnamed_40
Genes (5): TNFSF18 CD247 IL1RN GRSF1 IL17RD
